Source: Rummagene, which extracts columns of genes from supplementary tables. Genes are given as human symbols even where the study used another organism, and not in the table's order.

Genes (558): ARHGAP5, MAF, TRIP11, EZR, ATP2B3, DCAF12L2, COL1A1, MDM4, ATIC, CRTC3, MSI2, SLC34A2, SP6, CTNNA2, ERCC2, POT1, CA4, AKT3, EPHA3, HLF, RMI2, RPN1, MAX, RP1, FANCE, CLTCL1, PTPRK, DNAJB1, RHOH, FIP1L1, KDM5A, DAXX, BCL2, PPFIBP1, DCTN1, ACVR1, OXR1, JAK3, ID1, NTRK3, GRIN2A, SSX1, ARHGEF12, CLIP1, IDH2, CHST11, GC, SDC4, HMGA1, GMPS, MEN1, RPL22, ERG, PAX7, FAM135B, CER1, FGFR1, TCF12, CYLD, BUB1, SDHC, DROSHA, CD209, NUP98, CD79B, MGA, ATP1A1, GOLGA5, HOXC13, IDH1, STRN, BMP5, RGS7, KAT7, CTNND2, CDK1, S100A7, PAX5, MT2A, CA2, VTI1A, BRD3, FANCD2, RSPO3, PAFAH1B2, ZNF2, AK3, HOXC11, MSN, CASP8, FBXO11, ZBTB1, FAT4, CIC, TAF1, F12, CHD4, LIFR, SFRP4, MYCL, AFDN, SFPQ, IL7, CHIC2, H3-3B, PABPC1, STIL, BCL7A, APOBEC3B, SUFU, TEC, PRKCB, CEP89, NUTM1, ETV5, BCL2L1, DCC, ZNF429, TPM4, ERCC4, FH, NBN, IK, HIP1, SDHD, FANCF, BCOR, TERT, GATA1, PCM1, KDR, CCND1, HR, PTPRB, TNF, MITF, TG, SMARCA4, PTK6, RB1, SRGAP3, BARD1, ESR1, NSD1, GAS7, NFKB2, PF4, FGFR2, PRF1, FEV, C6, SMAD4, MYC, SP9, MED1, OLIG2, BCL9, ELL, TPM3, PDGFB, CCR4, HOXD11, ROS1, BCR, RLF, MSH2, TNC, RDM1, BCL6, TNFRSF14, FOXR1, ARC, NDRG1, PBRM1, PTCH1, CNOT3, CHEK2, EIF3E, A1CF, KLF6, SS18L1, LARP4B, NONO, JUN, KDM6A, EIF4A2, ZNF3, TRAF7, CD274, TP63, MECOM, TENT5C, STAG2, ARNT, TPR, CDK6, MAP2K4, CD28, ATR, CA1, MYOD1, YOD1, CR1, TNFRSF17, IL21, SND1, DDB2, ARHGAP26, MLLT1, CYP2C8, DDR2, HLA-A, PTPN6, MYH11, FANCC, NFE2L2, BTK, TOP1, KMT2A, KCNJ5, GATA3, CRTC1, RAD51B, RNF213, EXT1, LPP, VAV1, CCDC6, F7, KTN1, CLP1, ELF3, PER1, SPECC1, HOXD13, CACNA1D, ELK4, RD3, FOXO3, MB21D2, CHD2, TBL1XR1, CSF1, MDM2, NCOA1, EML4, CALR, RABEP1, THRAP3, SOX2, DDX5, RET, TH, CCNB1, CNTRL, BLM, SYK, ALK, MAP2, CDH10, ZMYM3, PDCD1, DRG1, LASP1, PDE4D, DUX4, LHFPL6, SEPTIN9, BCL11A, ASXL1, NCOA4, PPP2R1A, SMO, FAH, USP8, PTPRT, CDC73, PAX8, ITGAV, CAMTA1, LMO2, HOXA13, WWTR1, SRC, RARA, AXIN1, LRP1B, MNX1, EPAS1, P2RY8, SMAD2, PRDM2, MUC16, NCOA2, MAML2, RIN2, ZCCHC8, CD74, RAD21, LIF, CNBD1, IL2, RSPO2, CBLB, HOXA11, NOTCH2, FANCA, MSH6, CDK12, AK1, PCBP1, C3, BCL3, GPHN, ANK1, DNMT3A, CLTC, MALT1, CSMD3, PRRX1, TFRC, C2, MUTYH, FAM131B, SI, ZNF479, MB, NF1, APC, SP8, ERC1, MT3, CSF3R, PHOX2B, KIT, USP6, RAN, CDX2, NACA, MPL, PLCG1, FGFR4, SKI, BCL11B, SDHB, YWHAE, HEY1, PMS2, ETV1, TCP1, NUTM2A, ACSL6, KMT2D, SLC45A3, LARP4, MUC4, MYH9, IKZF1, PRDM16, CDH17, FAT1, IL6ST, ARID2, SUZ12, PRPF40B, FHIT, C5, POLQ, ARHGEF1, AFF3, B2M, PDC, NBEA, SOCS1, GNAS, IRF4, CDKN1A, DCAF12, RBM15, PRPF4, TCL1A, BTG1, PPP6C, EED, SF3B1, PBX1, LAT, EPS15, FBLN2, FBL, LSM14A, ACSL3, CDKN2A, BRAF, CYSLTR2, GNA11, ARID1B, FLCN, KLK2, NRG1, DNM2, FCRL4, EGFR, COL2A1, STAT3, ETNK1, CHST1, FCGR2B, AKAP9, HSP90AA1, ECT2, ABL1, NTRK1, ZBTB16, CEP43, SPEN, RALGDS, MYH1, MAP3K1, LZTR1, PREX2, DDX1, SEPTIN5, PIK3CB, PPARG, BRCA1, SMAD3, JAK2, ASXL2, LMNA, DDX6, DCD, NKX2-1, FNBP1, CP, MLLT6, CDC7, CUL3, NF2, SALL4, STK11, DCT, POU5F1, IL6, MLF1, WIF1, CDH11, MUC1, RGPD3, MAPK1, WAS, MN1, SEPTIN6, NCOR1, DDX3X, NR4A3, MYB, NFATC2, CARD11, ERCC5, PTPN13, PTPRC, ZNF331, SPOP, TNN, ACKR3, WT1, EXT2, RUNX1, CCR7, ELN, IL21R, CIITA, FUS, COL3A1, FOXO4, MAL, TAF15, FLT4, FAS, FLI1, SGK1, WWP2, ZNRF3, GATA2, CARS1, STAT5B, RPL10, CDH1, HERPUD1, NPM1, CSF3, ETV6, NCOR2, EN1, HNRNPA2B1, H3C2, ALB, KRAS, ERBB4, THRA, TRIM24, LCP1, WNK2, SP1, AK2, FAT3, HMGA2, CCND2, PDGFRA, TRRAP, CD27, LMO1, KL, ZNF19, KMT2C, ZNF384, ZNF521, TBXT, FOXA1, RHO, ABI1, PC, TAL1, CDKN1B, MTCP1, LRIG3, POLD1, NIN, ASPSCR1, KNL1, H3-3A, TRIM2, HRAS, CCNE1, SIRPA, EGF, F2, XPA, PRCC, PTPN1, KIF5B, TFEB, CRLF2, RANBP2, KIAA1549, RCC2, CUX1, CNTNAP2, IL7R, KAT6B, FAM47C, MYO5A, HSP90AB1, MYCN, HOXA1, F5, DGCR8
Column: 41525_2021_229_MOESM2_ESM.xlsx-Supplementary_Data_1ll-Unnamed_15
Caption: Table **1**  Supplementary Data 1

Genes (686): TNC, SYK, TCF7L2, RP1, EPHA3, CREBBP, LEF1, NUTM2B, ACVR1, RAF1, LMNA, RBM15, TAF15, GNA11, FOXO3, BUB1B, MITF, ACSL3, SEPTIN9, POLE, CDH1, AKAP9, RLF, DDX10, MSI2, CTCF, PDE4DIP, LRP1B, DCD, NCOA1, HNRNPA2B1, PPP2R1A, CBL, EIF4A2, CUX1, ERBB4, CIC, MECOM, HSP90AA1, TBXT, KL, TMPRSS2, GMPS, ID1, NUMA1, SMARCB1, AKT1, ZNF521, ETV6, MAP2, MYOD1, MDM4, CDC73, GPHN, UBP1, TFEB, SKI, PTPN11, FGFR3, TSC1, LMO2, ESR1, BCOR, KMT2A, TERT, CLP1, CREB3, PDE4D, UBR5, CYSLTR2, DCTN1, CRTC3, NFATC2, KDM6A, NOTCH1, TH, SMC1A, WIF1, PRF1, ERBB3, NTHL1, JAK3, XPC, MB, BRD4, SMAD2, ERBB2, NT5C2, STAG1, HEY1, STAG2, MTA1, EWSR1, FLT4, F2, FUS, MYB, A1CF, LHFPL6, CCR4, KAT6B, KEAP1, ZMYM3, ELF3, GNAQ, EP300, SPEN, CNTNAP2, NRAS, PAX8, SH2B3, NAB2, CTNND2, BIRC3, RGS7, EXT1, RAD51B, BRIP1, JAK2, PCBP1, TFRC, PRCC, SALL4, KIAA1549, KTN1, PLCG1, KDM5C, CHD7, POLQ, SRSF3, GOLGA5, WDCP, EPS15, SGK1, PPM1D, CBFB, ECT2L, MED1, PRDM16, NFKBIE, NUTM1, MSN, ZNF429, RPN1, TGFBR2, PRDM1, NBN, SH3GL1, ALK, FOXA1, CSMD3, BRD3, CARS1, ZNF331, FIP1L1, MLLT10, ATRX, ATR, FKBP9, FNBP1, ABL2, SMAD4, BAP1, MET, CD7, ABL1, PRPF40B, BCL6, BUB1, ETNK1, ERG, ZRSR2, DCAF12, LIFR, CP, ATF1, MYCN, DNAJB1, ZBTB16, BIRC6, SI, THRAP3, TBX3, NFE2L2, BCR, CHEK2, NF2, EXT2, ERC1, MN1, RNF2, STAT3, CYLD, WRN, CHD2, CCDC6, MUC1, USP8, MLLT3, SF3B1, TNFAIP3, BRCA2, CNBD1, XPO1, SDHB, EZH2, GK, PTPRT, C6, RHO, NTRK3, KDR, AMER1, POU2AF1, NCOA4, GPC3, NF1, EBP, FANCD2, TAL1, CREB3L1, MPL, PLAG1, BCL2L12, AXIN1, MAP3K13, ELF4, IDH2, RUNX1, KCNJ5, SUFU, ACVR2A, RAD21, STAT6, PDGFRA, CD79B, APOBEC3B, CDC7, SP6, EPAS1, TBP, SS18L1, ATP1A1, CR1, PTPN6, NR4A3, RSF1, CSF1, TET2, TAT, RPL5, GLI1, DICER1, ALB, PMS2, RET, PTPRB, MALT1, PRKCB, EML4, PER1, POU5F1, HNF1A, TP63, TK1, WT1, MUC4, MAP2K1, RARA, FOXL2, WAS, SPECC1, CANT1, NIN, CASP8, DDX1, RIN2, CHST1, CBLB, COL1A1, FANCE, CAMTA1, CBFA2T3, LMO1, SMO, ASXL2, TRRAP, TRIM3, TRIM33, MGA, FBL, TOP1, WNK2, PBRM1, CRTC1, PRPF4, CLIP1, ARHGEF12, FAM47C, PWWP2A, MAP3K1, SP9, PREX2, PHOX2B, HIP1, ARID1B, CNTRL, QKI, KRAS, ARHGAP26, FAT3, KLF4, DDR2, HSP90AB1, ZNRF3, BARD1, CREB3L2, PTPRC, ERCC4, PIM1, SLC45A3, ASXL1, HOXC11, CACNA1D, CLTC, JAK1, MAFB, GATA3, FGFR1, ZNF384, AKT2, COL2A1, PAX7, PDGFB, AK2, BLM, FAH, H3C2, IST1, NONO, CDH17, APC, GNAS, ZCCHC8, BCL2, NCKIPSD, AFF3, CSF3, TET1, LCP1, FCGR2B, FOXR1, WWTR1, APOB, ELN, BCL2L1, DEK, SIRPA, CCNC, FOXP1, DCAF12L2, PRKACA, CXCR4, PTK6, GRIN2A, ETV1, DDX3X, KDM5A, FAT4, SETD2, RCC2, CCR7, USP6, BRAF, C3, DNM2, AFDN, NUTM2A, IKZF1, BCL3, POLD1, AXIN2, CDH10, TENT5C, PABPC1, FAM135B, CA2, AFF4, TF, PPP6C, CCND3, HOXD1, HIC2, PF4, CEP89, NRG1, CCNB1IP1, PC, BCLAF1, MUTYH, PALB2, CTNND1, IRS4, NKX2-1, PTPRK, MAP2K2, PRKAR1A, ETV5, NTRK1, TRIM2, ATM, CSF1R, DDB2, PTPN13, STIL, F5, MMUT, FH, GC, NFKB2, CCNE1, ITGAV, CDH11, RB1, F7, PTEN, ARID1A, TG, CDK4, ARHGAP5, SMARCD1, CDKN2A, HLA-A, TBL1XR1, SEPTIN6, TPR, HOOK3, SP1, CIITA, BCL11A, CHST11, IL21R, EBF1, TRAF7, RNF43, PMS1, FLI1, MYH9, SOX2, CCNB1, RALGDS, ATP2B3, NDRG1, MTCP1, PCM1, DROSHA, RECQL, IRF4, LARP4, TRIM27, ASPSCR1, MYO5A, PDGFRB, FGFR2, NCOR1, DGCR8, DNMT3A, SRC, CARD11, KNSTRN, TCF3, SS18, ARAF, POLG, F12, C7, ZNF479, TNN, ROS1, CCND1, SMAD3, MTOR, REL, GOPC, CTNNB1, HIF1A, MB21D2, AIP, EPHA7, ERCC5, TCF12, OXR1, CS, CRNKL1, ELL, SMARCA4, KMT2C, ATIC, MED12, EZR, SBDS, CUL3, TRIM24, CRLF2, POT1, PIK3CB, ETV4, RABEP1, TRIP11, COL3A1, AFF1, FBXO11, PAX5, HOXA1, ARHGEF1, MNX1, TSC2, NOTCH2, FLT3, LRP1, LPP, KAT6A, BCL9, OLIG2, NUP214, HR, SUZ12, TNFRSF14, SND1, GAS7, FANCA, FEV, SPOP, PRDM2, RGPD3, UTY, EGF, PDCD1, MRTFA, DCC, ITK, STK11, BMP5, MLLT1, SF1, SDC4, FAM131B, SP8, NUP98, RECQL4, SMARCE1, MYCL, PML, LAT, ERCC3, SEPTIN5, TBL1X, CLTCL1, CTNNA2, THRA, FBXW7, CDK12, CSF3R, FGFR4, SETBP1, CER1, MYH11, MAML2, CCND2, IL7R, LRIG3, FLNA, ACSL6, ECT2, FANCF, SDHA, ARNT, RNF213, NCOA2, LZTR1, RAP1GDS1, PIK3CA, FST, TAF1, CNOT3, RBM10, FCRL4, P2RY8, VHL, MYC, YOD1, NFIB, AMT, KLK2, TP53, WWP2, PARG, FOXO4, NSD1, MSH2, CD28, FLCN, YWHAE, BCL9L, BRCA1, LARP4B, CDKN2C, MSH6, GATA1, GRM3, KMT2D, FBLN2, EIF3E, MEN1, BCORL1, COA1, FIBP, PIK3R1, PICALM, FUBP1, KIT, LCK, TFE3, VAV1, ARID2, CREB1, JUN, NBEA, MLH1, STAT5B, SFRP4, FAT1, IKBKB, PPFIBP1, LSM14A, AR, MUC16, PRRX1, ZFHX3, ANK1, RPL10, FES, FOXO1, NCOR2, ACKR3, SLC34A2, EN1, CA4, GATA2, KNL1, HOXD13, NSD2, PPARG, CHD4, ARC, ALDH2, MLLT6, HOXA11, ROBO2, NSD3, TEC, BCL11B, TSHR, IK, NFE2, SRGAP3, RANBP2, C5, PTCH1, PSD, TNK1, ERCC2, IL2, HOXA9, CYP2C8, ABI1, DDX5, PBX1, BMPR1A, DAXX, RUNX1T1, MYH1, BTK, ZEB1, PAX3, EGFR
Column: 41525_2021_229_MOESM2_ESM.xlsx-Supplementary_Data_1ll-Unnamed_18
Caption: Table **1**  Supplementary Data 1

Genes (809): FHIT, TCEA1, ATM, NUTM2A, VAV1, PSD, SEPTIN6, CP, MAP2K2, FUS, EPHA3, DCT, ZNF331, CA4, KIT, MB21D2, CLP1, TERT, YOD1, MUC16, RAP1GDS1, CARS1, NTHL1, ABL1, FOXO1, ETV4, AKT3, BUB1B, AR, NR4A3, CHCHD7, MYB, HSP90AB1, PLCG1, FST, ELL, FANCA, RARA, FAT4, MAP2K1, APC, NT5C, HOXD1, FOXR1, ITGAV, VTI1A, ZNF3, KCNJ5, MB, MSI2, STAG2, KAT7, ID3, AFDN, CTCF, ANK1, AK3, HOXD11, KIF5B, FEV, RPN1, GC, RUNX1T1, USP6, CTNNA2, EZR, HNF1A, IRS4, PAX5, CREB3L2, MLLT6, FAM47C, PAX3, THRAP3, POLD1, FOXO3, CSF3R, KDM5A, BCL6, LZTR1, XPO1, ACVR1, TRIM27, CDX2, LPP, EGFR, LIFR, COL3A1, SHTN1, GMPS, CCR7, SND1, RGPD3, TFE3, F3, EXT1, ASPSCR1, TCF7L2, ERG, SMARCB1, FUBP1, NUP214, FOXL2, ETNK1, CEP43, DAXX, CD27, OLIG2, APOBEC3B, LSM1, TET1, MAML2, ELN, KAT6B, RB1, PDE4DIP, TFEB, HMGA1, BMP5, PAFAH1B2, NUTM2B, TMEM127, PBRM1, STAT3, B2M, PREX2, RANBP2, COL2A1, ISX, BMPR1A, TNFAIP3, ECT2, JAK3, DNAJB1, EIF1, CA2, TET2, BRIP1, EZH2, PER1, SP6, BTK, PTPN1, DNM2, MYO5A, PRPF40B, EPS15, MALT1, ZNF479, DCTN1, HOXC11, BCL11B, SDHAF2, SMO, TSHR, CDKN1B, ID2, ERBB3, MLLT1, CD79A, FIBP, CD74, F12, FBXW7, MSN, KDSR, MAX, MLH1, IKZF1, COX6C, GNAQ, MYH11, PDGFRB, POLG, TAT, HOXA11, PRPF4, RPL5, CD2, MLLT11, YWHAE, LYL1, NONO, ELF4, CCND1, ERCC4, NFE2L2, ROS1, CUX1, DNMT3A, TNFRSF14, MAL, SMAD2, CTNND1, CBFB, IRF4, MGA, FLT3, KLF6, CNBD1, RHOA, HOXA1, RBM10, UTY, DDX10, TLX1, MTA1, DCC, MN1, JUN, ARHGAP5, CDC73, PTPRT, NACA, POU2AF1, WIF1, SDHB, FANCC, NTRK1, CYLD, GK, CAMTA1, A1CF, DDB2, RAC1, BCL11A, GAS7, SDC4, PC, CCNB1, TFG, CD209, KMT2D, AK1, SS18, MAP2, ASXL1, SDHD, SLC45A3, MUC1, PTCH1, BCR, EWSR1, CHEK2, ALB, NCOA1, CRTC3, DICER1, CBLB, FLCN, DDR2, NF2, TCF3, CCND3, CLTC, EIF4A2, BUB1, STAG1, LMO1, CCNC, TEC, KIAA1549, CS, GPHN, BCL2L1, TSC1, THRA, HOXD13, CBL, H3-3B, KAT6A, RET, CNTNAP2, HEY1, TF, CR1, LCK, GATA1, HLA-A, ZMYM3, BARD1, EIF1AX, MYOD1, H3-3A, NAB2, ACVR2A, ARID1A, COL1A1, CDH17, PPM1D, SETD2, TBL1X, S100A7, WAS, CACNA1D, CDKN1A, TAF15, ARHGEF1, TRIM24, SDHC, FANCF, RBM15, RCC2, CER1, DROSHA, PHOX2B, FAM131B, COA1, PIK3R1, EPHA7, CREB3, ATIC, IL7R, AXIN1, MDM2, FKBP9, RNF213, HOXA9, PBX1, MRTFA, PDCD1LG2, RALGDS, FEN1, SUZ12, WRN, TPR, FNBP1, F7, ARNT, LSM14A, CIITA, MLF1, FBXO11, NRAS, ZBTB1, ZNF384, STAT6, SUFU, SF3B1, BIRC3, WNK2, LARP4B, MYCN, IST1, NUMA1, ARID2, TRIP11, SYK, CBFA2T3, DCAF12L2, NIN, RAD51, ELF3, PIM1, RMI2, ARHGAP26, DDX1, ATRX, RLF, CUL3, EBF1, TBL1XR1, LMO2, PAX8, EXT2, HMGN2, TMPRSS2, NCOR1, TK1, ITK, HIP1, FGFR2, TGFBR2, MSH2, ECT2L, H4C9, CDH1, RHOH, FANCE, C7, AIP, JAZF1, TBXT, TCF12, BCL9L, TRRAP, CA1, TNFRSF17, EP300, TOP1, USP8, BCLAF1, PMS1, PRKCB, IL6, KDM5C, CTNNB1, NCOA4, NT5C2, MTCP1, QKI, XPA, PRDM1, ERCC3, NFATC2, TRIM33, C2, NTRK3, STK11, NOTCH1, FGFR1, CIC, FANCD2, RIN2, CRNKL1, KLK2, DEK, ELK4, CARD11, ZNF429, PCBP1, C5, APOB, SMAD4, MT2A, NCOR2, FSTL3, ZBTB16, TFPT, CYSLTR2, BIRC6, CRLF2, MITF, PTPN11, AXIN2, SS18L1, MAFB, TNK1, LRP1, NUP98, RCE1, RAN, KMT2C, KNL1, LRIG3, PHF6, ZNF2, AFF4, MET, LMNA, RAD51B, ERCC5, RGS7, OMD, GLI1, CDC7, FAS, PRRX1, REL, PDGFB, FLNA, TPM3, NFIB, TAL2, CCDC6, OTC, TBP, GPC3, PTPN13, SRGAP3, SI, KDM6A, KL, MAF, LASP1, MLLT10, PTK6, RSPO3, BCL2, PSIP1, ZRSR2, ARID1B, EBP, SIRPA, ERBB4, KRAS, EN1, SH3GL1, SP1, NRG1, TNN, ETV6, RAD21, NBN, ZNRF3, SRSF2, ALDH2, MEN1, ESR1, SMARCD1, LEF1, MYH9, CALR, ERBB2, SBDS, CDH10, GATA2, PRKAR1A, SRC, EIF3E, TPM4, WWTR1, EGF, TAF1, KLF4, ETV1, FAM135B, PTPN6, FIP1L1, WWP2, HMGA2, FBLN2, EML4, CYP2C8, JAK2, BRAF, ARHGEF12, ACSL6, PRDM2, IDH1, ACSL3, ZNF521, CD274, TAL1, CDK4, TP63, BRCA1, CXCR4, PWWP2A, MPL, H3C2, GNAS, MYCL, FH, SEPTIN5, PRKACA, SLC34A2, ARAF, CHST1, RP1, ZNF19, DDX6, PALB2, CREB1, ID1, DGCR8, SEPTIN9, GOLGA5, RNF43, SFPQ, SRSF3, ASXL2, MUC4, HIC2, FBL, RABEP1, CCND2, RDM1, SETBP1, RPL22, ARC, DDX3X, GOPC, UBR5, PPP2R1A, CLIP1, RPL10, PARG, NDRG1, CCR4, JAK1, MAP2K4, MECOM, C6, PPFIBP1, AKT2, DUX4, PPARG, WDCP, ALK, FAT3, CSMD3, CSF3, ABI1, NFKBIE, FGFR3, PDC, CHST11, NUTM1, POU5F1, ACKR3, CHD7, SMARCA4, MMUT, DRG1, ROBO2, KNSTRN, TNF, TSC2, BRD4, FES, PICALM, CANT1, ZCCHC8, RECQL, FOXA1, FOXO4, UBP1, ZEB1, CNOT3, CREBBP, CDH11, IK, SGK1, CRTC1, CD79B, LCP1, NSD1, CD28, SMARCE1, SPOP, AFF3, CASP8, HSP90AA1, ATP1A1, MSH6, LARP4, ETV5, SH2B3, OXR1, PRF1, SMC1A, MAP3K13, CDK1, PIK3CB, FLI1, ERCC2, P2RY8, POLQ, TG, MED12, PRDM16, CD7, PMS2, DCAF12, MYH1, CREB3L1, MTOR, PDCD1, RSPO2, ATP2B3, EED, BRCA2, BRD3, CHD2, FANCG, BAP1, XPC, TENT5C, PTPRK, DCD, SOX2, NSD2, RAF1, SDHA, NBEA, FCRL4, IKBKB, SMAD3, RD3, PRCC, NCOA2, HOOK3, NFE2, MDM4, KTN1, MYC, MAPK1, U2AF1, LAT, DDX5, VHL, NFKB2, AFF1, CSF1, KEAP1, EPAS1, CDKN2A, SET, CDK12, TCL1A, KMT2A, PABPC1, POT1, TFRC, STAT5B, CNBP, FAT1, SFRP4, PCM1, HOXA13, PTPRB, PDGFRA, CEP89, PDE4D, MYD88, HERPUD1, PPP6C, RUNX1, TRIM2, STRN, CHD4, BLM, CBLC, CCNE1, TP53, AKT1, POLE, PAX7, LHFPL6, BCOR, CHIC2, NSD3, TRAF7, PTPRC, ABL2, HR, STIL, PML, PTEN, WT1, FGFR4, F5, CSF1R, AKAP9, F2, ERC1, GATA3, RSF1, TH, SP8, CTNND2, C3, FAH, CDC6, BCL7A, RNF4, ATR, SSX1, PLAG1, IDH2, MED1, TCP1, TNC, IL21R, MAP3K1, GNA11, BCORL1, FLT4, RHO, ZFHX3, MUTYH, TCF7, SPECC1, HLF, TRIM3, BCL3, ATF1, LRP1B, HNRNPA2B1, KDR, AMT, TBX3, HIF1A, NOTCH2, PIK3CA, GRM3, RNF2, CLTCL1, SKI, AK2, LIF, IL6ST, FCGR2B, SF1, CNTRL, IL7, AMER1, RECQL4, NPM1, BCL9, PF4, MLLT3, FOXP1, GRIN2A, SALL4, CDK6, NF1, SPEN
Column: 41525_2021_229_MOESM2_ESM.xlsx-Supplementary_Data_1m-Unnamed_3
Caption: Table **1**  Supplementary Data 1

Genes (761): H3-3A, BRCA1, ERBB4, FOXR1, FCGR2B, NTRK1, C5, FAT1, ID1, ZNF479, BIRC6, RIN2, MDM4, AKT3, BAP1, RAP1GDS1, TAF15, RET, ERBB3, AR, APOBEC3B, CYLD, NFATC2, MAP3K13, CDK4, RABEP1, CBL, FAM47C, CDKN2C, XPA, SSX1, BCL3, CDH17, RNF2, GRIN2A, TAL2, IDH1, BRIP1, KDSR, SFPQ, VHL, DDX6, WWP2, KDM5A, NBN, PRKACA, PDGFRA, ARHGEF12, BCL11A, LAT, NUP214, ALB, PSD, EXT1, NF2, TOP1, PDE4DIP, CTNNA2, CNOT3, SS18L1, DAXX, ZNF384, F3, TFPT, VTI1A, NCOA4, LZTR1, TP53, LCP1, SYK, ARAF, NUTM2A, FBLN2, PREX2, PPM1D, RAD51B, BRD4, PICALM, SMAD2, RBM10, CD27, BMPR1A, ELK4, LMNA, BCL2L12, ELN, GLI1, KDM6A, ROS1, TERT, TNFRSF17, CDC6, TBXT, HLA-A, RAF1, CDKN1B, CASP8, RARA, MED1, CBLC, SMO, SMC1A, ERCC3, MAP2K2, ZFHX3, LRIG3, DNM2, USP6, MET, NCKIPSD, PTPRC, CDK1, KLK2, CHST1, MAF, SHTN1, RB1, CCR4, CA4, TFRC, CREB3L1, SRC, ELF4, HIC2, CREB3, MNX1, NBEA, ARC, PIK3R1, CARD11, CLTCL1, CARS1, MALT1, PRKAR1A, ATR, STAG2, FAM135B, CD79B, PDGFRB, ERBB2, RPL10, HNRNPA2B1, TPM3, BIRC3, MYD88, KDM5C, MAP2, CSF1R, RPL5, TCEA1, KLF4, KAT6B, KAT7, ID3, ACVR1, KDR, TG, NPM1, MITF, WDCP, FES, TCF7L2, SRSF2, LIFR, GNAQ, FIP1L1, BRCA2, PTEN, BRD3, ABI1, PIK3CA, CHST11, C2, SP6, RCC2, EBF1, H3-3B, SF3B1, RSPO2, AXIN2, F2, BTK, PML, FANCC, CCND1, CNTNAP2, WNK2, BCL9L, CRNKL1, ZMYM3, FGFR2, RBM15, ATF1, MYH1, HOXA9, HOXD11, CTNND1, NFIB, XPC, CHEK2, AMER1, SDHAF2, TP63, PIERCE2, IKZF1, STAT5B, WRN, SMARCE1, EPHA3, P2RY8, ZNF2, ETV6, MLLT10, MAP3K1, AKAP9, CRTC1, EWSR1, MUC16, DICER1, RPL22, FLT3, ALK, TAL1, DEK, CHD7, PTK6, FOXO1, CCDC6, HOXA11, AK2, TRRAP, PRF1, LSM14A, IL21, ASXL2, COA1, HOOK3, HOXD1, CDC73, GATA1, TET1, SIRPA, F12, PBRM1, H4C9, ABL1, NCOR1, HIP1, DGCR8, NCOR2, NCOA1, LARP4B, KAT6A, EPHA7, FLI1, TF, MSH2, LRP1B, NFE2, HIF1A, PLAG1, TFG, COL2A1, TMEM127, RDM1, CTNNB1, NUTM1, EZR, FUS, MMUT, CSF3R, LIF, PABPC1, ACVR2A, TPM4, DDB2, PTPRK, TCF7, COL3A1, ZBTB1, TSC1, PTPRT, TFEB, FOXP1, BARD1, LRP1, TRIM33, ATIC, WIF1, DCAF12, SDHB, ZBTB16, GAS7, POLE, CD7, ETNK1, IL7R, PPFIBP1, VAV1, KEAP1, EPAS1, CTNND2, TCP1, TFE3, TBL1XR1, PHOX2B, NT5C, HOXC13, CCNB1, A1CF, TEC, HOXC11, SDHA, CREBBP, SFRP4, PTPN11, FLNA, RCE1, PRPF40B, BCL2, PIK3CB, RGS7, CNBP, NSD2, KMT2C, BCR, PAX7, CSF1, TENT5C, CSMD3, FIBP, KMT2D, FLT4, CD274, NAB2, MAPK1, NSD3, CACNA1D, MYCN, TNN, LPP, JAZF1, CBFA2T3, NUMA1, POLQ, MUTYH, NUP98, FBL, APC, SDC4, YWHAE, RSF1, MED12, MDM2, DROSHA, BRAF, MAML2, IRF4, LARP4, ATP1A1, ISX, CDC7, MSI2, FST, PLCG1, RD3, ABL2, RUNX1T1, ARID1A, FANCG, AFF3, NUTM2B, CNBD1, BUB1, RNF213, KNSTRN, KIAA1549, NTHL1, MB21D2, EGFR, FAM131B, STIL, CR1, TPR, STRN, TCF12, NKX2-1, CEP43, POLD1, REL, DRG1, MUC1, CER1, FBXW7, MYC, FEV, CEP89, MN1, ARNT, CAMTA1, APOB, FANCA, RECQL, JAK2, AXIN1, FAS, EPS15, SEPTIN9, WT1, PARG, LSM1, PRDM2, COL1A1, AK1, IL21R, PTPRB, BCOR, CNTRL, BMP5, ERCC2, FGFR1, GPC3, ITK, BCL2L1, PHF6, GATA2, EBP, CDH11, MYO5A, RNF4, LYL1, ETV4, CHD2, ELL, CDH10, ZCCHC8, STAG1, USP8, HOXA1, ARID2, HSP90AA1, SETBP1, SH2B3, PRDM16, PRCC, MYOD1, AFF4, ZNRF3, SMARCA4, ERC1, HOXA13, NRAS, CDH1, CCNE1, DCTN1, CD2, MGA, FGFR3, MAP2K1, POU5F1, TSHR, ACSL6, HLF, MYH11, ETV5, RANBP2, KNL1, STAT3, ZEB1, AFF1, RECQL4, DNMT3A, THRA, IL2, ECT2L, ZNF19, ETV1, PPP2R1A, MTA1, KIT, ACKR3, TSC2, CXCR4, ALDH2, FKBP9, SMAD4, SGK1, CP, MAX, F7, PAX8, AFDN, TBX3, XPO1, FOXL2, JAK3, PTCH1, ECT2, PDE4D, RNF43, ROBO2, CUL3, ZNF429, NOTCH1, NTRK3, MSH6, KLF6, CRTC3, TNC, MLH1, RAN, AKT1, CBLB, CYSLTR2, SLC45A3, FANCE, DDX1, GPHN, TNF, SUZ12, FNBP1, SMARCB1, CDK12, IRS4, PDCD1LG2, CHIC2, POT1, POLG, PAX3, SND1, FAH, CIC, PAFAH1B2, CDKN2A, CA1, JUN, ESR1, CCND2, SI, CREB1, PALB2, CS, UBR5, TNK1, DDX10, YOD1, IK, GOLGA5, EGF, GMPS, BLM, BTG1, NCOA2, KRAS, BCLAF1, HERPUD1, SKI, PC, IL6ST, FOXO3, FANCD2, SPEN, FH, MRTFA, NSD1, TAT, WAS, RHOA, MPL, NF1, LHFPL6, ZRSR2, TET2, FAT3, HEY1, IL6, TMPRSS2, SS18, CBFB, OMD, PRPF4, MAP2K4, FOXA1, CD74, KTN1, AKT2, KMT2A, PWWP2A, CALR, CHD4, RHO, PBX1, CLTC, C3, HR, UBP1, NFE2L2, TRIM27, TNFRSF14, EP300, ERG, FUBP1, NR4A3, NONO, NDRG1, FAT4, LMO1, DDX3X, ARID1B, TH, TAF1, HNF1A, IKBKB, WWTR1, OXR1, ARHGAP26, RAD21, TGFBR2, PSIP1, BCL9, SUFU, BCL6, TCF3, PRKCB, GATA3, IDH2, CCR7, ERCC5, OTC, SLC34A2, AMT, KL, SALL4, MTOR, MUC4, CA2, BCL10, SF1, RGPD3, BCL11B, PCM1, PRRX1, DDR2, CANT1, MLLT1, NFKB2, SMARCD1, DCAF12L2, TRAF7, TRIP11, CD209, PTPN13, MYB, CYP2C8, EZH2, PRDM1, PF4, TRIM24, FGFR4, ASXL1, RAC1, TRIM3, HSP90AB1, PAX5, CCND3, SDHC, NT5C2, SMAD3, PER1, GC, PMS2, MEN1, CUX1, THRAP3, RALGDS, GK, TLX3, GRM3, ANK1, DNAJB1, FOXO4, TBL1X, RAD51, NRG1, PPARG, TNFAIP3, CLP1, SPECC1, NOTCH2, HOXD13, BCORL1, RSPO3, SRGAP3, RP1, ATP2B3, ARHGEF1, ELF3, ATRX, BUB1B, KIF5B, FBXO11, SET, ACSL3, MYH9, ZNF331, CREB3L2, SETD2, ITGAV, S100A7, EIF4A2, SBDS, DDX5, MLLT3, ATM, EML4, DCT, KCNJ5, CTCF, FLCN, CLIP1, POU2AF1, C6, GNAS, MYCL, HRAS, MLLT6, TK1, LEF1, SP1, CDK6, CDX2, C7, FCRL4, NIN, RLF, IST1, PCBP1, MLF1, ARHGAP5, LCK, ZNF521, FSTL3, DCC, MECOM, F5, SPOP, RUNX1, TRIM2, PTPN1, CIITA, JAK1, SRSF3, ERCC4, ZNF3, STAT6, H3C2, PMS1, CDKN1A, MSN, FHIT, PPP6C
Column: 41525_2021_229_MOESM2_ESM.xlsx-Supplementary_Data_1m-Unnamed_6
Caption: Table **1**  Supplementary Data 1

Genes (784): FCRL4, AK1, BCL2, SDHAF2, ARHGAP26, CDKN2C, MLF1, MUTYH, CTNNA2, TRIP11, AFDN, NUTM2B, PIK3R1, ERCC2, FBXO11, PF4, CCNE1, CYSLTR2, MYO5A, CCNC, PTPN1, ZNF384, PHOX2B, CDC6, MECOM, CBFA2T3, CTNND2, CUX1, EIF1, MLLT11, RPL5, ERBB2, SFRP4, DDB2, BLM, PRRX1, ACSL3, WWP2, TBL1XR1, STAG1, SETBP1, TNN, TBX3, CBL, POU2AF1, ZNF3, CDKN1B, ESR1, IK, EIF3E, SMO, ATIC, EBP, FAT4, ZBTB16, SFPQ, PRDM2, MRTFA, NACA, KDM6A, EXT2, IST1, FAM131B, FANCC, ZNF429, GOLGA5, MAL, DDIT3, TCP1, BCLAF1, ATP2B3, MED1, NUTM2A, FBL, CUL3, PAX5, FANCD2, RD3, RNF43, EML4, FUBP1, DGCR8, UBP1, ELF3, CDX2, MPL, TEC, ARHGEF1, RUNX1T1, PARG, FH, FAT1, ATP1A1, KMT2D, EBF1, BMP5, NBN, KCNJ5, NONO, NCOR2, CNTRL, APOB, DNM2, H3-3B, JAK1, CHD7, F12, SETD2, MDM2, F2, EZR, PSD, AIP, BRD4, SUFU, CLTCL1, TRAF7, ZNF521, DCD, POLD1, CEP43, NUTM1, DCAF12, NTRK1, ABL1, MUC4, MB21D2, CTNNB1, BRAF, RHOA, CA1, SEPTIN6, SUZ12, TCF3, TAF15, FCGR2B, BCOR, EED, MNX1, AXIN1, NTRK3, CCR7, BCL11A, HEY1, SMAD3, KL, PDE4DIP, ACVR2A, ELK4, XPC, HIP1, TMPRSS2, CRLF2, POT1, VAV1, CSF1R, EZH2, MAP3K1, SPEN, UBR5, CREB1, BCL9, NUP98, ZEB1, HSP90AB1, EPS15, CD79A, NFATC2, NUP214, RABEP1, AK2, MT3, BCL6, HOXA9, CEP89, HRAS, PPP2R1A, FANCE, BAP1, HNF1A, NF1, NSD1, CNBD1, REL, MSH6, PAX7, AMER1, FUS, RMI2, SMARCE1, CREB3L2, AK3, AKT2, CLIP1, BRCA2, LIFR, DAXX, AFF3, CREB3, MAP2K4, DUX4, ASXL1, FIP1L1, SS18, IL6ST, P2RY8, FOXR1, CSMD3, MITF, H3-3A, PPP6C, SPOP, STRN, CIC, GNA11, EPHA7, DNAJB1, FHIT, GC, LRP1, TNF, PRKAR1A, MTCP1, TRIM27, TCL1A, TCF7, PRDM1, KAT7, PRPF40B, IL7R, CDK12, PAX8, ECT2, RLF, IDH2, ECT2L, CACNA1D, FGFR2, PWWP2A, ASPSCR1, TET1, CHST11, RAD51, CHIC2, ERBB3, CD28, FLT3, FAH, ATRX, UTY, FNBP1, CHD4, DICER1, TAF1, CNTNAP2, LMO1, PTPRT, HOOK3, ELN, HMGA2, GNAS, CRTC3, POLE, GLI1, EPHA3, CLP1, NPM1, ELL, TNFRSF17, LYL1, RAN, ZNF2, ZFHX3, YOD1, LASP1, FANCG, PDE4D, HSP90AA1, ERCC3, AKAP9, BARD1, MALT1, FOXO3, PTPRB, MAP2K2, HLA-A, IL21R, ZMYM3, OTC, LCK, BIRC3, KIT, WDCP, HIF1A, CS, ARHGAP5, SHTN1, SMC1A, COL2A1, EWSR1, EIF1AX, ID2, RAF1, TOP1, CARD11, ATR, NUMA1, TK1, NCKIPSD, CSF3, MLLT1, RET, CALR, NAB2, ACVR1, USP8, LARP4, MYH11, CCDC6, ERC1, QKI, RNF4, TBL1X, C5, CXCR4, BCL7A, PCM1, HOXD13, TPM3, ZCCHC8, SDHC, ERG, RGS7, FGFR4, NIN, CA4, GATA2, COX6C, JAK3, AMT, DROSHA, SIRPA, FSTL3, ERCC4, BIRC6, RBM10, ERCC5, IDH1, FKBP9, SDHD, MYC, BCL9L, FBXW7, AFF1, PPFIBP1, A1CF, KEAP1, POLQ, CDKN1A, PIM1, WNK2, CARS1, LMO2, PBX1, ISX, ROS1, MLLT10, SDHB, BCORL1, FGFR1, ETV5, XPO1, CD274, SBDS, C7, FAS, PLCG1, DCTN1, KAT6B, RCE1, APC, STAT3, LRP1B, RUNX1, BTK, TP53, TFG, BMPR1A, C3, SMARCD1, RSF1, RSPO3, ANK1, RECQL4, CCNB1, PTK6, DCC, RHO, USP6, GATA1, KIAA1549, STIL, RBM15, PREX2, LRIG3, CBLC, PTPN11, CDH17, RGPD3, PABPC1, YWHAE, ALK, COL1A1, EIF4A2, ITK, MMUT, MLLT3, KLK2, OXR1, WT1, CD209, NFKB2, BCR, ZRSR2, FANCA, NRAS, EPAS1, SP6, VTI1A, SND1, POU5F1, LPP, RALGDS, NFE2, NCOR1, CHCHD7, SEPTIN5, IL7, PPM1D, COL3A1, SALL4, F3, SGK1, PMS1, DDX3X, NFIB, MUC1, NCOA4, CD74, AKT3, TRIM33, PRPF4, ETV6, KMT2A, TCF12, CDK1, PRKACA, CNOT3, CCND3, CDC7, ABI1, PPARG, STK11, TERT, DEK, JAZF1, MTA1, PC, RPL22, PIK3CA, KNL1, TNK1, SSX2, THRA, ZNF19, LMNA, PDC, ASXL2, TFRC, BRD3, TRIM3, EGF, NCOA2, GAS7, BUB1B, NFKBIE, CDH11, CNBP, LEF1, NR4A3, EP300, MAP3K13, TP63, BCL3, MAX, HLF, MYD88, ARAF, WWTR1, TFPT, ALDH2, CP, TCEA1, CDH1, SRC, PTPRK, TMEM127, KDR, SF3B1, POLG, SRSF3, HOXA13, CDKN2A, IKZF1, MN1, KDM5C, PTPN13, MGA, PER1, FOXO1, DCT, B2M, ETV1, TSHR, RDM1, TSC1, ATM, ELF4, PDCD1LG2, PAX3, CYP2C8, SDHA, PDGFRA, SH2B3, ACKR3, MLH1, MSN, BCL11B, DDX1, DDX5, MDM4, AKT1, PTPN6, LSM1, LZTR1, HOXD1, CAMTA1, JAK2, FAT3, TAL1, SI, NDRG1, DNMT3A, MAP2K1, ALB, ARNT, ITGAV, BCL2L1, GOPC, TGFBR2, KRAS, SMAD2, HERPUD1, TNFRSF14, EGFR, AR, GRM3, KAT6A, RSPO2, NSD3, APOBEC3B, GPHN, GNAQ, ARID2, NOTCH2, CDK4, WRN, MAP2, CTNND1, ROBO2, TRIM2, HOXA1, NSD2, PAFAH1B2, DDX10, KLF4, PIK3CB, CTCF, ATF1, PML, PLAG1, BCL10, FOXO4, KDM5A, CHD2, MTOR, RAP1GDS1, PBRM1, ZNF479, ETNK1, TNFAIP3, CR1, CD27, TET2, CLTC, PTPRC, SKI, RPN1, SMAD4, PHF6, CDH10, ABL2, MLLT6, SRSF2, GMPS, ZNF331, SDC4, PTEN, FBLN2, FIBP, RNF213, FGFR3, RAD21, PDGFRB, MYB, FST, MB, HMGN2, SRGAP3, CREB3L1, IL6, SEPTIN9, MEN1, GPC3, THRAP3, CRTC1, CCND1, PRDM16, CSF1, WIF1, PRCC, DDX6, BUB1, SF1, FLNA, ZBTB1, TSC2, NRG1, FOXP1, NT5C2, CER1, TRIM24, CBFB, KNSTRN, MSH2, ETV4, TF, NCOA1, C6, MAPK1, CBLB, CDC73, TPR, F7, TH, IKBKB, CCR4, CD2, NOTCH1, SPECC1, RAD51B, PDGFB, NT5C, KTN1, MYCN, CRNKL1, IRF4, GATA3, PICALM, GK, CYLD, ARID1B, PALB2, NBEA, RIN2, SH3GL1, LCP1, CDK6, NFE2L2, TG, TRRAP, CASP8, F5, COA1, DRG1, PRKCB, WAS, SLC34A2, SP1, TFE3, SS18L1, MYOD1, KIF5B, C2, MYCL, ZNRF3, CREBBP, CSF3R, BRCA1, MAML2, MET, AXIN2, FLT4, FES, TAT, TPM4, SSX1, KLF6, PTCH1, HMGA1, SET, TNC, BRIP1, S100A7, RAC1, STAG2, XPA, NF2, RB1, TBP, PSIP1, MSI2, ARHGEF12, CCND2, GRIN2A, RCC2, TFEB, ID3, EXT1, ARID1A, RNF2, TLX1, STAT5B, KDSR, MED12, CA2, CD79B, FLCN, CHEK2, SLC45A3, IL21, LHFPL6, FAM135B, AFF4, PIERCE2, ACSL6, SMARCA4, ERBB4, RECQL, CIITA, MUC16, TBXT, LARP4B, TCF7L2, RARA, KMT2C, HNRNPA2B1, SMARCB1, DDR2, HR, RANBP2, SYK, PDCD1, STAT6, RP1, LSM14A, BCL2L12, HOXC13, LAT, PMS2, RPL10, MYH1, FLI1, MYH9
Column: 41525_2021_229_MOESM2_ESM.xlsx-Supplementary_Data_1m-Unnamed_9
Caption: Table **1**  Supplementary Data 1

Genes (589): PTPRC, SDHB, RNF213, POLQ, SPOP, FEV, PABPC1, CBFB, SHTN1, BLM, AR, MYC, ERCC3, NCOR2, RHOH, IL2, CDKN1B, SMC1A, PPFIBP1, BCL11A, ERBB3, RMI2, SLC45A3, CTCF, AKT3, COA1, FGFR2, ARC, CDK1, EP300, NOTCH1, FAM131B, TSHR, MAPK1, LIF, MT2A, RBM10, HIF1A, ELN, MAP2K1, CREB3L2, ZNF429, UBR5, MRTFA, ERCC5, MDM2, HIC2, MUTYH, FEN1, CDKN2A, MAP3K13, IK, SEPTIN9, ID2, WWP2, CD209, MYB, AXIN2, EIF3E, ABL1, XPC, MSH6, LARP4, SMAD2, NBEA, RGPD3, DRG1, RUNX1, XPA, LARP4B, YOD1, CCND1, TBL1X, ECT2L, JUN, FGFR4, MAML2, GNA11, MYO5A, HMGA1, RNF4, ZNF479, PDCD1, BTG1, NUTM1, CIITA, SRGAP3, BCL9L, RAP1GDS1, NR4A3, HOXA11, PTCH1, FAT1, ZEB1, AFF3, PHF6, PTPRB, RNF2, GK, SP8, PRKCB, CREB3L1, ETNK1, RHO, MYOD1, RIN2, FOXO3, PC, NFIB, KAT7, HNF1A, ATRX, NACA, TOP1, RSF1, STAT5B, CHIC2, SH2B3, FCRL4, LMO2, MAP2K4, NFE2, PIK3CB, EXT1, CCNB1IP1, H3-3A, AKT2, C2, PAX3, DCD, CD7, STAG2, MYCN, IRF4, KDR, ERC1, CCDC6, FUS, NTRK3, CUL3, MB, WT1, CER1, ELF3, THRAP3, SF1, HSP90AB1, RAD51B, CEP43, PDE4DIP, BIRC3, FNBP1, STAT3, BCL3, TF, PTPN1, LSM1, TRIM2, SMARCE1, FOXA1, WRN, KLF6, MLF1, GRIN2A, CSF1, RANBP2, C3, CTNNA2, TNFRSF14, CCNC, FOXO4, PER1, CARS1, KIT, MED1, ASXL1, DDB2, SOX2, STIL, SIRPA, APC, NUTM2A, SRC, PDC, FOXP1, RUNX1T1, HOXA13, HOXD1, CHD4, DCT, GNAS, EBF1, CEP89, HOXC13, HLF, AKAP9, BCLAF1, TBP, ROBO2, CD274, EIF1AX, BRAF, PRDM1, PDCD1LG2, CTNND2, LMNA, ZNF384, MAP2, PRRX1, LASP1, PLAG1, LSM14A, IST1, SPEN, SUZ12, CSF1R, TK1, PRKACA, RSPO3, EPAS1, CCR4, CBL, BRD4, NCOA1, PRPF4, TCF3, NPM1, BCORL1, SGK1, SDC4, PBX1, ARID1B, FST, ELF4, SALL4, TAT, PIM1, DNMT3A, WNK2, GNAQ, DCAF12, FBXW7, POU2AF1, ETV5, EZR, DDX10, IKZF1, ZNF521, SDHC, CD27, BUB1B, ZBTB16, VTI1A, GPHN, NF2, DNAJB1, RARA, TENT5C, C6, BMPR1A, ZCCHC8, TPM3, ASPSCR1, CHST11, CANT1, ZNF331, TRIM27, BTK, CBLB, CDH1, PTPRK, ROS1, ABI1, TEC, NFKBIE, HMGA2, TMEM127, SMO, MGA, IL7R, POLG, TBX3, BRIP1, KLF4, JAZF1, BCL9, PICALM, TRIM3, MEN1, VHL, ARID1A, PRKAR1A, FBLN2, FANCA, CR1, UBP1, CA1, USP6, EWSR1, ID1, CHD7, KNL1, PIK3CA, PCM1, ISX, KDM5A, CBFA2T3, TGFBR2, HIP1, ARHGAP26, EN1, TSC1, PARG, NONO, YWHAE, RAD51, OLIG2, KMT2A, HLA-A, PIK3R1, EIF4A2, CRTC3, SRSF3, EBP, ARNT, PTEN, MUC16, AFF4, HOOK3, CTNND1, WIF1, PRDM2, MALT1, KDM6A, A1CF, CAMTA1, BCOR, NSD1, ID3, NT5C, MUC4, CDK6, EPS15, KNSTRN, TFG, SLC34A2, FGFR3, ZNF2, CP, C7, CDH11, CD28, EML4, KTN1, COL1A1, CD2, MAL, TP63, TFE3, BARD1, RCC2, TPM4, PRDM16, GATA3, MET, RSPO2, GRM3, RECQL4, BIRC6, RET, SDHA, SFRP4, B2M, ZNF3, LZTR1, RPN1, PCBP1, SFPQ, HEY1, ZMYM3, CD79B, PDE4D, TFPT, CYSLTR2, PSIP1, GPC3, IL6, PDGFRB, MDM4, IKBKB, KDM5C, LEF1, ERCC4, MAFB, RAD21, LHFPL6, WDCP, TCF7L2, MLLT6, CREBBP, COL3A1, NFATC2, ANK1, RPL10, TRIM24, ERBB4, ATP1A1, LIFR, DAXX, WWTR1, KAT6A, PPP2R1A, FOXO1, CDKN2C, ZNRF3, SDHD, FHIT, SET, ACVR2A, IL21R, STAG1, PREX2, SS18, TLX1, PMS2, ETV1, SMARCD1, ZFHX3, DDX3X, MUC1, TBL1XR1, BCL10, DCC, DDR2, CXCR4, MECOM, HMGN2, ELL, CYP2C8, CCR7, NCOA2, ERG, DEK, DICER1, NOTCH2, KRAS, ASXL2, HERPUD1, HOXA9, ACVR1, CSMD3, ABL2, MAX, CCNB1, NUP214, LRP1, CACNA1D, MB21D2, SKI, FLT4, ITK, EIF1, CLTC, WAS, FCGR2B, SSX1, TBXT, FUBP1, AMER1, SMARCB1, F3, AXIN1, CD79A, ERCC2, BCR, RAF1, MAF, CCND3, TPR, LPP, CCND2, IL7, LCP1, EED, BMP5, EPHA3, PDGFRA, GATA2, ARID2, RGS7, TNFRSF17, MSN, REL, BCL11B, RALGDS, TMPRSS2, PPP6C, CDX2, AFF1, TSC2, CRTC1, FLI1, H3-3B, ARAF, CHD2, ACKR3, NKX2-1, MN1, P2RY8, MYCL, CDC73, KAT6B, MLLT11, BCL2, SYK, GOPC, DCTN1, PAX5, BRD3, CUX1, XPO1, HOXC11, TRRAP, PLCG1, FAM135B, CARD11, RHOA, HOXD11, LRP1B, S100A7, AK2, CDC7, BCL7A, RBM15, KDSR, RABEP1, BCL2L1, PDGFB, MLLT3, PTPRT, CNTNAP2, MLH1, CLTCL1, EGFR, HOXD13, SMAD4, HNRNPA2B1, RAC1, CDC6, JAK3, CDH10, TRIM33, BCL2L12, TCEA1, SEPTIN6, ITGAV, SMAD3, ARHGAP5, OMD, ARHGEF12, ATP2B3, ESR1, MYH9, TRIP11, CHST1, RB1, PPM1D, NF1, KMT2D, FANCD2, ETV6, MED12, QKI, CSF3R, SDHAF2, CREB1, FAT4, CTNNB1, KLK2, KIAA1549, GAS7, DGCR8, GC, PHOX2B, EPHA7, CREB3, KMT2C, HOXA1, RDM1
Column: 41525_2021_229_MOESM2_ESM.xlsx-Supplementary_Data_1m-Unnamed_12
Caption: Table **1**  Supplementary Data 1

Paper: PMC8361094 (part 13 of 21)
